Paper: PMC8569634
Gene lists read by software from the paper's tables and supplementary files (Rummagene). Names were converted to human gene symbols, whatever the organism studied; row order is not kept.

Column: main.nxml--Subtype
Caption: Vyas and Montgomery, 2016. This review will focus on the various types of iGluRs (**Table 2**)  This table had summarized the list of proteins which interact with the ionotropic glutamate receptors and actin cytoskeleton. These interacting proteins were reported in the Uniprot Database from multiple literature. These proteins modulate the receptor activity, their expression and actin dynamics in neurons to facilitate proper synapse formationGluA1GluA2GluA3GluA4GluN1GluN2AGluN2BGluN2CGluN2DGluN3AGluN3BGluR5GluR6GluR7GrikGrik2KIAA1220GluRD2
Genes (11): GRIA1 GRIA2 GRIA3 GRIA4 GRIN1 GRIN2A GRIN2B GRIN2C GRIN2D GRIN3A GRIN3B
